Source: Rummagene, which extracts columns of genes from supplementary tables. Genes are given as human symbols even where the study used another organism, and not in the table's order.

Genes (28): GCH1 RELB NFKBIE CXCL3 CD83 CCL20 CXCL1 TNFAIP3 IRF1 IL6 ZFP36 SDC4 NFKB2 TNIP1 CXCL8 CCN2 PTGS2 CXCL2 NFKB1 NFKBIA FST TNFAIP2 REL TRAF1 IL7R PLK2 TNFRSF9 GFPT2
Column: 41417_2025_897_MOESM1_ESM.pdf-8-Gene

Paper: PMC12086088
